Gene lists read by software from the paper's tables and supplementary files (Rummagene). Names were converted to human gene symbols, whatever the organism studied; row order is not kept.

Genes (492): A4GALT, AADAT, AARD, ABCC4, ABCD1, ABHD1, ACAP3, ACMSD, ACRV1, ACSBG1, ACTA2, ADAM22, ADAMTS4, ADAMTSL2, ADCYAP1R1, ADGRB2, ADGRB3, AKAP5, AKR1C3, AKR1C4, ALDOB, ALOX12, ALPK2, AMH, ANGPT2, APOA2, APOBEC2, APOL3, APOL5, ARHGEF19, ARID3C, ASB4, ASGR1, ASIC3, ASPNAT, ASS1, AWAT1, B3GAT1, B4GALNT2, BAAT, BARHL1, BDNF, BHLHE22, BRD3, BSPH1, BST1, BST2, BTN3A3, CA5A, CABP2, CACNA1G, CACNB2, CADM2, CALCA, CALHM3, CALY, CAPN6, CASP14, CBX8, CCL17, CCL3L3, CCND1, CCR7, CD1B, CD28, CD300LB, CD84, CD96, CDC42BPG, CDC45, CDH20, CDH9, CDK18, CERS3, CETN1, CFLAR, CHAC1, CHGA, CHIA, CHRNA2, CHRNA3, CHST2, CIRSR, CITED4, CLCF1, CLEC1B, CLEC6A, CNMD, CNN1, CNTN4, COL13A1, COL27A1, COL9A3, COLEC11, COLQ, CP, CRH, CRISP1, CRNN, CRYAA, CSNK1A1, CSRNP1, CST6, CTCFL, CTNND2, CTSG, CWF19L1, CXCL9, CYCS, CYP17A1, CYP1A1, CYP3A4, CYP4A11, D2HGDH, DAO, DAXX, DBN1, DCAKD, DES, DHODH, DIRAS1, DNAJB1, DNAJB5, DNASE1L3, DPEP2, DPP10, DPP6, DRAXIN, DUSP16, DUSP2, DUSP9, EDDM3B, EEF1B2, EFNA2, EFS, EGR1, EGR2, ELSPBP1, EME2, EN1, ERF, ERG28, EVI5L, FABP12, FABP5, FABP7, FAIM2, FBXL19, FCGR1A, FCRLA, FFAR3, FGF16, FGG, FHIT, FMO1, FOS, FOSB, FOXA3, FOXB1, FOXO4, FOXS1, FST, FUCA2, FUOM, GADD45G, GBGT1, GBP4, GBP6, GBX2, GCNT7, GDPD2, GFAP, GFRA3, GLI1, GOLT1A, GPR26, GPR75, GPSM1, GREM1, GRIK3, GRIP1, GRP, GSTA1, GSTM1, GSX2, H2AJ, H2BW1, HAO2, HBE1, HBZ, HDGF, HEMK1, HERC6, HMGCS2, HMGN1, HOXD3, HRNR, HS3ST2, HSD17B1, HSPA1A, HSPA6, HTR2C, HTR3C, HTR4, IDO1, IFI6, IFIT1, IFNA14, IFNB1, IFNW1, IHH, IL17RB, IL21, IL22RA1, IL38, IL6, ING1, INHBA, INHBB, ISG15, ITGBL1, IVL, JPH2, JPH4, JUN, JUND, KCNC2, KCNC4, KCNE5, KCNIP1, KCNK16, KCNQ4, KCTD17, KIF7, KIR2DL4, KIR3DL1, KLK11, KLK13, KLK6, KMT5C, KRT71, KRT77, KRTAP1-1, LARGE2, LCN15, LDLR, LGALS4, LGALS7B, LIN28A, LIPG, LIPN, LMOD1, LTB4R, LY6E, LY6G5B, LY86, M1AP, MAB21L2, MAGEA8, MAP7D2, MAPK8IP1, MARK2, MARVELD1, MBL2, MDFI, MESP2, METRN, MGARP, MGAT4C, MGLL, MOBP, MOS, MPPED1, MPZ, MRGPRF, MTHFS, MTSS2, MX1, MX2, MYCN, MYH2, MYL4, NAP1L1, NCCRP1, NECAB3, NEFM, NEGR1, NELFA, NELFCD, NELL1, NEUROD4, NGFR, NIPAL1, NOC4L, NOS1, NOX1, NPM1, NPM2, NPPC, NPTX2, NR1I2, NR4A1, NR4A3, NRBP2, NRK, NTS, NUCLEOLIN, NYAP1, OAS3, ODAM, ONECUT1, OPN4, OR10G9, OR10H4, OR14A16, OR1B1, OR1J4, OR2A5, OR2B3, OR2T12, OR2T29, OR2V2, OR4E2, OR51D1, OR51F2, OR51G2, OR51M1, OR52H1, OR52R1, OR5AP2, OR5AR1, OR5V1, OR6C76, OR6N2, OR7A10, OR7A17, OR7E24, OR8D4, OR8H2, OR8H3, ORM1, OSM, OSTN, OTOR, OTOS, OTUD6A, OTX2, PAEP, PALM, PAX5, PCDH11X, PDE4B, PDE6H, PDZK1, PELP1, PEX5L, PGA3, PGA4, PGA5, PGF, PHGDH, PITX1, PKNOX2, PLA2G4B, PLA2G5, PNMT, PODXL2, POFUT1, POPDC2, POU2F3, POU3F2, PPDPFL, PPP1R15A, PPP1R1A, PPP1R1B, PPP1R26, PPP2R5B, PROP1, PRRT2, PRSS16, PRSS50, PTGIR, PTP4A3, PTPN3, PYY, RAB35, RAX, RBP2, RCOR2, RD3, RESP18, RET, RHOF, RIPPLY1, RIPPLY3, RLIM, RNF112, RNPS1, RPL31, RPUSD1, RSAD2, RSPO4, RTP4, RUFY1, SCN10A, SEMA3B, SFTPB, SFTPD, SH2D1B, SH2D4A, SHB, SHISA3, SIK1, SIX3, SKOR1, SLC17A3, SLC22A6, SLC26A3, SLC26A5, SLC26A9, SLC38A11, SLC38A5, SLC4A3, SLC6A17, SLC6A20, SLC7A3, SLC7A5, SLC9A5, SLCO1A2, SNAPC4, SOCS3, SOST, SOX9, SPP2, SPRR1B, SSU72, STON2, STX1B, STYK1, SULT1C2, SURF6, SV2A, SYCE3, SYK, SYNM, SYT15, SYT2, TCEAL7, TDP2, TENM2, TEP1, TFAP2D, TFF2, TFPI, TGM6, TLE2, TLL2, TLX1, TMEM106A, TMEM233, TMPRSS4, TMSB4X, TNFRSF17, TNNI3, TNP1, TNP2, TPPP, TRIB2, TSHB, TSPAN17, TTYH1, TUB, TUSC2, U2AF2, UBD, UBE2QL1, UBTFL1, UCN2, UHRF1, VGF, VGLL3, WFIKKN2, WNT5B, YBX2, ZBTB47, ZDHHC7, ZIC5, ZNF217, ZNF30, ZNF33B, ZNF366, ZNF467
Column: srep39398-s2.xls-DownGene2GO-SubjectSymbol
Caption: Supplementary Table S2

Genes (187): ABCA9, ACSL6, ADAM28, ADAMTS14, ADAMTS9, ADAT2, ADGB, ADGRE1, AK7, AMY2B, ANO4, AOAH, APOBEC4, ARL16, ASPA, BBOX1, BMX, C5AR1, CA1, CALCB, CAPS, CCDC39, CCL28, CD37, CD84, CDA, CDH6, CDS1, CER1, CLEC4E, CLEC7A, CLTRN, COMMD6, CP, CPT1B, CREG1, CTSS, CYBB, DCAF10, DCDC2, DDIT4L, DGKB, DNAAF19, DNAH12, DNAH5, DNAH6, DNAJB13, DTHD1, ENO4, F5, FABP4, FGB, FGF23, FGL1, FLACC1, FTH1, GCG, GIP, GJB1, GK, GMFG, GPNMB, GPR21, GPX2, GRN, HINT1, HK3, HOXA10, IBSP, IFNAR2, IGSF6, IL18R1, IL33R, ITGAM, KRIT1, LAT2, LIPT2, LPAR4, LRRC23, MAPK15, MBNL3, MEPE, MGST1, MILR1, MMP13, MMP9, MPZL2, MREG, MSR1, MT1A, MT3, MUC6, MYB, MYBPC2, NCMAP, NEK10, NEK11, NFYB, NME9, NPPA, PACRG, PCDH20, PERP, PKHD1L1, PLA2G10, PLA2R1, PLEKHB1, POMC, POPDC3, PPIL6, PPP1R36, PRRG4, PSPH, PTPRN, RAB39B, RAB3C, RARRES1, RHCG, RHOV, ROPN1L, ROS1, RPL39, RPS3A, RPS6KC1, RSPH4A, RTP1, S100A1, S100A12, S100A2, S100A8, S100B, SAA1, SACK1D, SCN4B, SELPLG, SERPINB1, SGPL1, SIRT4, SLC11A1, SLC13A5, SLC16A12, SLC17A5, SLC19A2, SLC30A1, SLC36A1, SLC39A8, SLC3A1, SLC44A4, SLCO5A1, SPAG16, SPAG6, SPATA18, SPDEF, SPP1, SST, STC2, STK33, STPG1, SYK, TAC3, TBXAS1, TEKT3, TESC, TFEC, TFF3, TLR8, TMEM116, TMEM126B, TMEM128, TMEM161A, TMEM17, TMSB15B, TNFAIP6, TNFRSF13C, TNFRSF18, TREM2, TSNAX, TSNAXIP1, UPK1B, VCPKMT, VNN1, VNN2, WFDC2, WNT2, ZNF529, ZNF684, ZNF770
Column: srep39398-s2.xls-UpGene2GO-QueryID; srep39398-s2.xls-UpGene2GO-QuerySymbol; srep39398-s2.xls-UpGO2Gene-QueryID; srep39398-s2.xls-UpGO2Gene-Symbol
Caption: Supplementary Table S2

Genes (245): ABCA9, ABCC1, ACKR4, ACSL6, ACSM1, ADAM28, ADAMTS14, ADAMTS9, ADAT2, ADGB, ADGRE1, AK7, AKR1C1, AMY2B, ANO4, AOAH, APBB1IP, APOBEC4, ARL16, ART5, ASPA, ATP5MF, AZGP1, BBOX1, BMX, BSPH1, C3, C4BPA, C5AR1, CALCB, CAPS, CBR4, CCDC39, CCL28, CD36, CD37, CD84, CDA, CDH6, CDS1, CER1, CETN1, CHRAC1, CIMAP3, CLCA1, CLEC2D, CLEC4E, CLEC7A, CLIC6, CLTRN, COMMD6, CP, CPT1B, CREG1, CTSS, CYBB, CYCS, DCAF10, DCDC2, DDIT4L, DEFB103A, DGKB, DNAAF19, DNAH12, DNAH5, DNAH6, DNAJB13, DTHD1, EIF2S2, ENO4, F5, FABP4, FCAR, FCGR2B, FGB, FGF23, FGL1, FLACC1, FTH1, FZD3, GCG, GIP, GJB1, GK, GLUD1, GMFG, GPNMB, GPR21, GPX2, GRN, HEMK2, HINT1, HK3, HLA-DQA1, HOXA10, IBSP, IFNAR2, IGSF6, IL18R1, IL33R, ITGAM, KLRD1, KRIT1, LIPT2, LPAR4, LRRC23, MAFB, MAN2B2, MAPK15, MBNL3, MEPE, MGST1, MILR1, MMP13, MMP9, MPZL2, MREG, MSR1, MT1E, MT3, MUC6, MYB, MYBPC2, NCMAP, NEK10, NEK11, NFYB, NME9, NPPA, NUP62, PACRG, PAGE4, PCDH20, PERP, PHETA1, PKHD1L1, PLA2G10, PLA2R1, PLEKHB1, POMC, POPDC3, PPIL6, PPP1R36, PRRG4, PSPH, PTPRN, RAB39B, RAB3C, RARRES1, RHCG, RHOV, ROPN1B, ROPN1L, ROS1, RPL22L1, RPL23, RPL36A, RPL39, RPN1, RPS3A, RPS6, RPS6KC1, RSPH4A, RTP1, S100A1, S100A12, S100A2, S100A8, S100A9, S100B, SAA1, SACK1D, SCN4B, SDHD, SEC61B, SELPLG, SENP6, SENP8, SERPINA12, SERPINB1, SGPL1, SIRT4, SLC11A1, SLC13A5, SLC16A12, SLC17A5, SLC19A2, SLC30A1, SLC36A1, SLC39A8, SLC3A1, SLC44A4, SLC7A8, SLCO5A1, SPA17, SPAG16, SPAG6, SPATA18, SPDEF, SPMIP6, SPP1, SST, STC2, STK33, STMND1, STPG1, SULT1C4, SYK, TAC3, TBXAS1, TEKT1, TEKT3, TESC, TFEC, TFF3, TLR8, TM9SF2, TMEM116, TMEM126B, TMEM128, TMEM161A, TMEM17, TMPRSS11E, TMSB15A, TMSB4X, TMT1A, TNFAIP6, TNFRSF13C, TNFRSF18, TREM2, TSNAX, TSNAXIP1, UPK1B, VCPKMT, VN1R4, VNN1, VNN2, WFDC2, WFIKKN2, WNT2, ZNF211, ZNF416, ZNF529, ZNF684, ZNF770
Column: srep39398-s2.xls-UpGene2GO-SubjectSymbol
Caption: Supplementary Table S2

Genes (277): ABCA10, ACAP1, ACIN1, ADAM33, ADAMTS4, ADGRB3, ADM, ADM5, ADRA1B, AK5, AKAP7, AKR1E2, APBB3, APOL5, ARID3C, ASB4, ASIC3, ASIP, ASPNAT, BAMBI, BHLHE22, BPIFB6, BRINP3, C1QTNF12, C1QTNF2, CA4, CA5A, CABP1, CABP2, CALHM3, CALY, CAMK2N1, CAPN6, CARD11, CASP14, CBLN3, CCDC136, CCDC28B, CCL17, CCL7, CCNB1IP1, CCND1, CCNJL, CD19, CD28, CDC26, CDC42BPG, CDC42EP2, CDH19, CDH7, CDH9, CHL1, CITED4, CLEC11A, CLEC14A, CLEC19A, CLEC1B, CLPSL2, CNMD, CNTN4, COL13A1, COL27A1, COLEC11, CRH, CRISP1, CRNN, CRYAA, CRYM, CSGALNACT1, CSN1S1, CST6, CTHRC1, CWF19L1, CXCL14, CXCL9, DDRGK1, DIPK1C, DIRAS2, DNAJC8, DPP10, DPYS, DUSP22, DUSP9, DYNLL2, EDDM3B, EEF1AKMT3, EFNA2, EGFL7, EGR1, ELN, EME2, EOMES, EPDR1, ERF, FABP7, FAM50A, FATE1, FBXL19, FCGR1A, FIBIN, FOS, FOXO4, FOXR1, FRAT2, FRMD3, GAR1, GBP5, GCG, GDPD3, GLI1, GNB3, GSTA1, GTPBP3, GTSF1, HBEGF, HBZ, HDGF, HERC6, HNRNPH3, HNRNPR, HOXC9, HS3ST2, IDO1, IER3, IFFO1, IFI6, IFIT1, IFIT3, IL21, IL22RA1, IL27, JPH4, KHDC3L, KIF1A, KIF7, KMT5C, KRT222, KRT71, KRTAP1-1, KRTDAP, LARP7, LGALS4, LGALS7B, LGI3, LHFPL1, LIPG, LIPN, LMOD1, MAP7D2, MATN3, MESP2, MFAP3L, MIA, MKX, MNS1, MPZ, MRPL19, MSRB1, MT-ND6, MX1, N4BP3, NASP, NAT10, NECAB3, NELFA, NELL1, NEUROG2, NIPAL1, NKAIN1, NPM2, NPPC, NPTX2, NR1H4, NR4A1, NR4A2, NR4A3, NRBP2, OAS2, OSBPL7, OSM, P2RY1, P2RY13, PAX5, PELP1, PES1, PGF, PHACTR3, PLA2G4B, PLAG1, PLP1, PODXL2, POLR3G, PPBP, PPFIA4, PPP1R17, PROP1, PRPF38B, PRPS1, PRRT1, PSMC3IP, RAB15, RAB35, RAX, RCOR2, RESP18, RFX5, RIGI, RIPPLY1, RLN3, RNASEH2C, RND1, RNF112, RSAD2, RSPO2, RTL1, S1PR5, SECISBP2L, SELL, SFRP4, SGCZ, SHISA2, SHISA4, SHISA6, SHOX2, SKA2, SKOR1, SLC25A28, SLC26A3, SLC35G1, SLC7A11, SLC9A5, SMPX, SNCA, SNRNP35, SNRPD1, SOX10, SOX11, SPRR1B, STON2, STX1B, SURF6, SYNM, SYTL5, TBX22, TCAP, TCHP, TEAD3, TEP1, TEX14, TLE2, TMEM154, TMEM190, TMEM200C, TMEM233, TMEM240, TMEM247, TMEM252, TMEM44, TMPRSS4, TNFSF10, TNP1, TREM1, TRMT61B, TSHB, TSKS, TSPAN17, TSPYL2, UBXN1, UCN2, UXS1, WDR46, XPC, ZBP1, ZBTB4, ZNF19, ZNF500, ZP3
Column: srep39398-s7.xls-DownGene2GO-QueryID; srep39398-s7.xls-DownGene2GO-QuerySymbol; srep39398-s7.xls-DownGO2Gene-QueryID; srep39398-s7.xls-DownGO2Gene-Symbol
Caption: Supplementary Table S7

Genes (357): AADAT, ABCA10, ABCC4, ACAP1, ACIN1, ADAM33, ADAMTS4, ADGRB3, ADM, ADM5, ADRA1B, AFP, AIMP1, AK5, AKAP7, AKR1E2, ANP32B, APBB3, APOL3, APOL5, ARID3C, ASB4, ASIC3, ASIP, ASPNAT, BAMBI, BHLHE22, BPIFB6, BRINP3, BSPH1, BST2, C19orf12, C1QTNF12, C1QTNF2, C1orf162, C1orf54, C9orf57, CA4, CA5A, CABP1, CABP2, CALHM3, CALY, CAMK2N1, CAPN6, CARD11, CASP14, CBLN3, CCDC136, CCDC28B, CCL17, CCL3L3, CCN1, CCNB1IP1, CCND1, CCNJL, CD19, CD28, CDC26, CDC42BPG, CDC42EP2, CDH19, CDH7, CDH9, CFC1, CHL1, CISD1, CITED4, CLCF1, CLEC11A, CLEC14A, CLEC19A, CLEC1B, CLPSL2, CNMD, CNTN4, COL13A1, COL27A1, COLEC11, CRH, CRISP1, CRNN, CRYAA, CRYM, CSGALNACT1, CSN1S1, CST6, CTHRC1, CTRB1, CWF19L1, CXCL14, CXCL9, DBI, DDRGK1, DDX11, DEFB123, DENR, DIPK1C, DIRAS2, DNAJC8, DNTTIP2, DPP10, DPYS, DUSP22, DUSP9, DYNLL2, EDDM3B, EEF1AKMT3, EFNA2, EGFL7, EGR1, EME2, EOMES, EPDR1, ERF, FABP7, FAM50A, FATE1, FAU, FBXL19, FCGR1A, FIBIN, FOS, FOXO4, FOXR1, FRAT2, FREY1, FRMD3, GAR1, GBP4, GBP5, GCG, GDPD3, GIMAP7, GLI1, GNB3, GSDMC, GSTA1, GSTM1, GTPBP3, GTSF1, GUCA2A, GZMB, H1-8, H2BC1, HBE1, HBEGF, HBZ, HDGF, HERC6, HIGD1A, HNRNPH3, HNRNPR, HOXC9, HS3ST2, IDO1, IER3, IFFO1, IFI16, IFI6, IFIT1, IFIT3, IL21, IL22RA1, IL27, ISG15, IZUMO4, JPH4, KHDC3L, KIF1A, KIF7, KLF2, KMT5C, KRT222, KRT28, KRT71, KRTAP1-1, KRTAP10-3, KRTAP13-1, KRTDAP, LARP7, LGALS4, LGALS7B, LGI3, LHFPL1, LIPG, LIPN, LMOD1, LZTS3, MAGEA10, MAGEA8, MAP7D2, MATN3, MESP2, MFAP3L, MIA, MKX, MNS1, MPZ, MRPL19, MSRB1, MT-ND6, MTHFS, MTRES1, MX1, N4BP3, NAP1L1, NASP, NAT10, NECAB3, NELFA, NELL1, NEUROG2, NIPAL1, NKAIN1, NPM1, NPM2, NPPC, NPTX2, NR1H4, NR4A1, NR4A2, NR4A3, NRBP2, OAS3, OR10AD1, OR14A16, OR1J4, OR2T12, OR2V2, OR4E2, OR51D1, OR51F2, OR51G2, OR51M1, OR5AP2, OR6N2, OR8D4, ORM1, OSBPL7, OSM, P2RY1, P2RY13, PAX5, PELP1, PENK, PES1, PGA3, PGA4, PGF, PHACTR3, PLA2G4B, PLAAT3, PLAG1, PLP1, PODXL2, POLR3G, PPBP, PPFIA2, PPP1R17, PROP1, PRPF38B, PRPS1, PRRT1, PSMC3IP, RAB15, RAB35, RAX, RBBP5, RCOR2, RESP18, RFX5, RIGI, RIPPLY1, RLN3, RNASEH2C, RND1, RNF112, RPF2, RPL31, RPS3A, RSAD2, RSPO2, RTL1, RUFY1, S1PR5, SELL, SET, SFRP4, SFTPD, SGCZ, SHISA2, SHISA4, SHISA6, SHOX2, SKA2, SKOR1, SLC25A28, SLC26A3, SLC35G1, SLC7A11, SLC7A3, SLC7A5, SLC9A5, SMPX, SNCA, SNRNP35, SNRPD1, SOFU1, SOX10, SOX11, SPRR1B, STON2, STUM, STX1B, SURF6, SYNM, SYTL5, TBX22, TCAP, TCHP, TEAD3, TEP1, TEX14, TLE2, TMEM154, TMEM190, TMEM200C, TMEM233, TMEM240, TMEM247, TMEM252, TMEM44, TMPRSS4, TMSB4X, TNFSF10, TNP1, TREM1, TRMT61B, TSHB, TSKS, TSPAN17, TSPYL2, UBD, UBXN1, UCN2, UXS1, WDR46, XPC, ZBP1, ZBTB4, ZFYVE28, ZNF134, ZNF19, ZNF500, ZNF778, ZP3
Column: srep39398-s7.xls-DownGene2GO-SubjectSymbol
Caption: Supplementary Table S7

Genes (299): ADAMTS14, ADAMTS5, ADCY7, ADGRE1, AGR3, AHSP, AK8, ALOX5, ANKH, AOAH, AP1M2, AQP4, AQP5, AQP9, ARL11, ARL4C, ARL5C, ASCL3, BBOX1, BHMT, BPIFB1, C2CD4A, C5AR1, CA1, CA3, CA8, CAPS, CAPSL, CBLC, CCDC78, CCL26, CCNA1, CCR9, CD1A, CDA, CDH6, CDKN2B, CDS1, CDSN, CELA1, CELSR2, CFAP263, CFAP52, CIMAP1B, CLDN7, CLEC4E, CLEC7A, CLN5, CLPS, CLTRN, CMIP, COL4A1, COL4A2, COLGALT2, COMMD6, CPT1B, CREG1, CRIP3, CRYGB, CSF2RB, CSTB, CTLA4, CYB561, DAW1, DCAF10, DEFB123, DNAH5, DNAH6, DNAJB13, DNALI1, DRC3, DUSP29, EDN2, EFHC1, EHF, ENKUR, ENO4, ENPP4, ENTPD3, F2RL1, F5, FABP4, FBXO15, FDX2, FGF22, FGL1, FMNL1, FN1, FOXRED2, GALNT6, GAPT, GDI1, GGPS1, GJB1, GK, GMNC, GPX1, GPX2, GRAMD1B, GRN, HIPK2, HK2, HK3, HTR1F, IFI30, IFNAR2, IGSF5, IL18R1, IL20RB, IL33R, ITGAM, ITGAX, KATNAL2, KCNC1, KCNK3, KCNRG, KCTD12, KNCN, KRT222, KRT5, KRT7, LAT2, LHB, LILRA6, LIMD1, LMAN1L, LRRC23, LYNX1, MAK, MAL2, MAPK15, MBNL3, MCC, MCCD1, MCIDAS, MEIG1, MINAR2, MLIP, MRO, MSR1, MT1E, MT3, MUC12, MUC6, MUSK, MYB, MYBPHL, MYH9, MYL10, NDP, NDST4, NEK11, NFAM1, NFYB, NMB, NME5, NME9, NMRK2, NSUN4, OLR1, OTOA, OVGP1, P2RX2, PACRG, PACSIN1, PAMR1, PCBD1, PCNX3, PDZK1IP1, PLA2G10, PLA2G1B, PLA2R1, PLCH1, PLEKHB1, POPDC1, POPDC3, PPP1R42, PRDM12, PRSS37, PTGER3, PTGFR, PTPA, PTPRN, QRFP, RAB25, RALGAPA2, RARRES1, RBP5, REP15, RETN, RHCG, RNASE12, RNF182, RNF32, ROPN1L, RPL39, RPS3A, RSPH4A, RSPH9, RTP1, RUNX3, S100A1, S100A12, S100A2, S100A5, S100B, SCTR, SELPLG, SERPINA1, SERPINB1, SERPINB5, SERPINE1, SGPL1, SIRPA, SKA2, SLC11A1, SLC16A12, SLC18A2, SLC20A2, SLC28A3, SLC2A5, SLC2A9, SLC38A12, SLC3A1, SLC43A2, SLC43A3, SLC44A4, SLC45A2, SLC46A3, SLC47A1, SLCO5A1, SNTN, SOD3, SOX4, SPAG6, SPATA18, SPDEF, SPDYA, SPI1, SPINK4, SPINT1, SPP1, SPRR3, SST, ST14, STPG1, SYBU, SYK, SYNDIG1, TBATA, TBXAS1, TCEAL3, TFEC, TFF3, TGFB1, TGM3, TIAM1, TLR2, TM4SF4, TMEM116, TMEM125, TMEM126B, TMEM134, TMEM144, TMEM150B, TMEM212, TMEM69, TMEM82, TMPPE, TNFRSF18, TPD52L1, TPPP3, TREM2, TRH, TRIB1, TRIM9, TSNAX, TSNAXIP1, TSPAN1, TST, TTLL9, TUBAL3, UPK1B, UPK3BL1, UTS2, VDAC1, VGLL1, VPS37C, VSTM1, VWA3A, WDFY4, WFDC2, WFS1, WNT2, XIRP1, XK, ZBBX, ZMYND10, ZMYND12
Column: srep39398-s7.xls-UpGene2GO-QueryID; srep39398-s7.xls-UpGene2GO-QuerySymbol; srep39398-s7.xls-UpGO2Gene-QueryID; srep39398-s7.xls-UpGO2Gene-Symbol
Caption: Supplementary Table S7

Genes (372): ACKR4, ADAMTS14, ADAMTS5, ADCY7, ADGRE1, AGR3, AHSP, AK8, ALOX5, ANAPC15, ANKH, AOAH, AP1M2, AQP4, AQP5, AQP9, ARL11, ARL4C, ARL5C, ASCL3, AZGP1, BBOX1, BHMT, BPIFB1, BTN1A1, C16orf54, C17orf67, C19orf18, C22orf23, C2CD4A, C2CD4B, C4BPA, C5AR1, CA3, CA8, CAPS, CAPSL, CBLC, CBR4, CCDC78, CCL26, CCL3, CCNA1, CCR9, CCT4, CD1A, CD1E, CD209, CD300C, CD36, CDA, CDH6, CDKN2B, CDS1, CDSN, CELA1, CELSR2, CFAP263, CFAP52, CIMAP1B, CIMAP3, CLCA1, CLDN7, CLEC2D, CLEC4E, CLEC7A, CLN5, CLPS, CLTRN, CMIP, CNTRL, COL4A1, COL4A2, COL8A1, COLGALT2, COMMD6, CPT1B, CREG1, CRIP3, CRYGB, CSF2RB, CSTB, CT83, CTLA4, CYB561, CYP26B1, DAW1, DCAF10, DEFB103A, DEFB123, DNAH5, DNAH6, DNAJB13, DNALI1, DRC3, DUSP29, EDN2, EFHC1, EHF, ENKUR, ENO4, ENPP4, ENTPD3, EPPIN, ERH, F2RL1, F5, FABP4, FBXO15, FCAR, FDX2, FGF22, FGL1, FMNL2, FN1, FOXRED2, FXYD2, FZD3, GALNT6, GAPT, GDI1, GGPS1, GJB1, GK, GLRX5, GMNC, GPX1, GPX2, GRAMD1B, GRN, H1-6, H3-3B, HIGD1A, HIPK2, HK2, HK3, HLA-DQA1, HPRT1, HTR1F, IFI30, IFNAR2, IGSF5, IL18R1, IL20RB, IL33R, ITGAM, ITGAX, KATNAL2, KCNC1, KCNK3, KCNRG, KCTD12, KNCN, KRT222, KRT5, KRT7, LHB, LILRB3, LIMD1, LMAN1L, LRRC23, LYNX1, MAFB, MAK, MAL2, MAPK15, MBNL3, MCC, MCCD1, MCEMP1, MCIDAS, MEIG1, MINAR2, MIS12, MLIP, MRO, MSR1, MT1E, MT2A, MT3, MUC12, MUC6, MUSK, MYB, MYBPHL, MYH9, MYL10, MYL9, NDP, NDST4, NEK11, NFAM1, NFYB, NMB, NME5, NME9, NMRK2, NSUN4, OLR1, OR10C1, OR2M2, OR4F3, OR52D1, OR5W2, OTOA, OVGP1, P2RX2, PACRG, PACSIN1, PAMR1, PCBD1, PCNX3, PCSK1, PDZK1IP1, PINLYP, PLA2G10, PLA2G1B, PLA2R1, PLCH1, PLEKHB1, POLR3F, POPDC1, POPDC3, POU3F4, PPHLN1, PPM1A, PPP1R42, PRDM12, PRSS37, PTGFR, PTPA, PTPRN, QRFP, RAB25, RALGAPA2, RARRES1, RBP5, REP15, RETN, RHCG, RHEX, RIMS2, RNASE12, RNASE6, RNF182, RNF32, ROPN1B, ROPN1L, RPL22L1, RPL23, RPL36A, RPL39, RPL7A, RPS3A, RPS6, RSPH4A, RSPH9, RTN1, RTP1, RUNX3, S100A1, S100A12, S100A2, S100A5, S100A9, S100B, SCTR, SEC61B, SELPLG, SENP6, SERPINA1, SERPINA12, SERPINB1, SERPINB5, SERPINE1, SGPL1, SIRPA, SKA2, SLC11A1, SLC16A12, SLC18A2, SLC20A2, SLC28A3, SLC2A5, SLC2A9, SLC38A12, SLC3A1, SLC43A2, SLC43A3, SLC44A4, SLC45A2, SLC46A3, SLC47A1, SLC7A8, SLCO5A1, SMIM20, SNTN, SNU13, SOD3, SOX4, SPA17, SPAG6, SPATA18, SPDEF, SPDYA, SPI1, SPINK4, SPINT1, SPMIP6, SPP1, SPRR3, SST, SSU72, ST14, STPG1, SYBU, SYK, SYNDIG1, TBATA, TBXAS1, TCEAL3, TEKT1, TEKT4, TFEC, TFF3, TGFB1, TGM3, TIAM1, TLR2, TM4SF4, TM9SF2, TMEM116, TMEM125, TMEM126B, TMEM134, TMEM144, TMEM150B, TMEM212, TMEM69, TMEM82, TMPPE, TNFRSF18, TPD52L1, TPPP3, TREM2, TRH, TRIB1, TRIM9, TSNAX, TSNAXIP1, TSPAN1, TST, TTLL9, TUBAL3, UPK1B, UPK3BL1, UTS2, VDAC1, VGLL1, VN1R4, VPS37C, VSTM1, VWA3A, WDFY4, WFDC2, WFS1, WNT2, XIRP1, XK, ZBBX, ZMYND10, ZMYND12
Column: srep39398-s7.xls-UpGene2GO-SubjectSymbol
Caption: Supplementary Table S7

Genes (355): A4GALT, ABCD1, ABHD1, ACAP3, ACMSD, ACSBG1, ADAM22, ADAMTS4, ADAMTSL2, ADCYAP1R1, ADGRB2, ADGRB3, AKAP5, ALDOB, ALOX12, ALPK2, AMH, ANGPT2, APOA2, APOBEC2, APOL5, ARHGEF19, ARID3C, ASB3, ASB4, ASGR1, ASIC3, ASPNAT, ASS1, AWAT1, B3GAT1, B4GALNT2, BAAT, BARHL1, BDNF, BHLHE22, BPIFB6, BST1, CA5A, CABP2, CACNA1G, CACNB2, CALCA, CALY, CAPN6, CASP14, CBX8, CCL17, CCND1, CCR7, CD28, CD84, CDC42BPG, CDC45, CDH20, CDH9, CDK18, CERS3, CETN1, CFLAR, CHAC1, CHRNA2, CHRNA3, CHST2, CITED4, CLEC19A, CLEC1B, CLEC6A, CNN1, COL13A1, COL27A1, COL9A3, COLEC11, COLQ, CRH, CRNN, CRYAA, CSRNP1, CST6, CTCFL, CTNND2, CWF19L1, CXCL9, CYP17A1, CYP1A1, DAO, DAXX, DBN1, DCAKD, DES, DHODH, DIPK1C, DIRAS1, DLK1, DNAJB1, DNAJB5, DNASE1L3, DPEP2, DPP10, DPP6, DUSP16, DUSP2, DUSP9, EDDM3B, EFNA2, EFS, EGR1, EGR2, EME2, ERF, EVI5L, FABP12, FABP7, FBXL19, FCGR1A, FCRL6, FGF16, FHIT, FLG2, FMO1, FOS, FOSB, FOXA3, FOXB1, FOXO4, FOXS1, FST, FUCA2, GBGT1, GBX2, GCNT7, GDPD2, GFAP, GFRA3, GIMAP6, GLI1, GPR26, GPSM1, GREM1, GRIK3, GRIP1, GRP, GSTA1, HAO2, HBZ, HDGF, HEMK1, HERC6, HMGCS2, HOXD3, HRH2, HS3ST2, HSD17B1, HSPA1A, HSPA6, HTR4, IDO1, IFI6, IFIT1, IHH, IL17RB, IL21, IL22RA1, IL38, IL6, ING1, INHBA, INHBB, JPH2, JUND, KCNC2, KCNC4, KCNE5, KCNIP1, KCNK16, KCNQ4, KCTD17, KIF7, KLK11, KLK13, KLK6, KMT5C, KRT222, KRT24, KRT71, KRT77, LARGE2, LGALS4, LGALS7B, LIN28A, LIPG, LIPN, LMOD1, LMOD3, LTB4R, LY6G5B, MAPK8IP1, MDFI, MESP2, MGARP, MGAT4C, MGLL, MOBP, MOS, MPPED1, MPZ, MRGPRF, MTSS2, MX1, MX2, MYCN, MYH15, MYL4, NECAB3, NEFM, NEGR1, NELFA, NELL1, NEUROD4, NGFR, NIPAL1, NOC4L, NOX1, NPM2, NPPC, NPTX2, NR1I2, NR4A1, NR4A3, NRBP2, NRK, NTS, OAS2, ONECUT1, OPN4, OSM, OTOP3, OTUD6A, OTX2, PALM, PAX5, PDE4B, PDE6H, PDZK1, PELP1, PEX5L, PGF, PHACTR3, PHGDH, PKNOX2, PLA2G4B, PLA2G5, PNMT, PODXL2, POFUT1, POPDC2, POU2F3, POU3F2, PPP1R15A, PPP1R1A, PPP1R1B, PPP1R26, PPP2R5B, PROP1, PRSS16, PRSS50, PTGIR, PTP4A3, PTPN3, PYY, RAB35, RAX, RBP2, RCOR2, RET, RHOF, RLN3, RNF112, RSAD2, RSPO4, RTP4, SAXO1, SCN10A, SEMA3B, SH2D1B, SH2D4A, SH3RF3, SHB, SIK1, SIX3, SKOR1, SLC26A3, SLC26A5, SLC26A9, SLC38A5, SLC4A3, SLC6A17, SLC6A20, SLC9A5, SLCO1A2, SNAPC4, SOCS3, SOST, SOX9, SPATA3, SPP2, SPRR1B, STON2, STX1B, STYK1, SULT1C2, SURF6, SV2A, SYK, SYNM, SYT15, SYT2, TCEAL7, TDP2, TECTB, TENM2, TEP1, TFAP2D, TFF2, TGM6, TLE2, TLL2, TLX1, TMEM106A, TMPRSS4, TNFRSF17, TNNI3, TNP1, TNP2, TPPP, TRIB2, TRIM40, TSHB, TSPAN17, TTYH1, TUB, U2AF2, UCN2, UHRF1, VGF, WNT5B, YBX2, ZBED2, ZDHHC7, ZIC5, ZNF217, ZNF33B, ZNF366, ZNF385D, ZNF467
Column: srep39398-s8.xls-DownGene2GO-QueryID; srep39398-s8.xls-DownGO2Gene-QueryID
Caption: Supplementary Table S8

Genes (355): A4GALT, ABCD1, ABHD1, ACAP3, ACMSD, ACSBG1, ADAM22, ADAMTS4, ADAMTSL2, ADCYAP1R1, ADGRB2, ADGRB3, AKAP5, ALDOB, ALOX12, ALPK2, AMH, ANGPT2, APOA2, APOBEC2, APOL5, ARHGEF19, ARID3C, ASB3, ASB4, ASGR1, ASIC3, ASPNAT, ASS1, AWAT1, B3GAT1, B4GALNT2, BAAT, BARHL1, BDNF, BHLHE22, BPIFB6, BST1, CA5A, CABP2, CACNA1G, CACNB2, CALCA, CALY, CAPN6, CASP14, CBX8, CCL17, CCND1, CCR7, CD28, CD84, CDC42BPG, CDC45, CDH20, CDH9, CDK18, CERS3, CETN1, CFLAR, CHAC1, CHRNA2, CHRNA3, CHST2, CITED4, CLEC19A, CLEC1B, CLEC6A, CNN1, COL13A1, COL27A1, COL9A3, COLEC11, COLQ, CRH, CRNN, CRYAA, CSRNP1, CST6, CTCFL, CTNND2, CWF19L1, CXCL9, CYP17A1, CYP1A1, DAO, DAXX, DBN1, DCAKD, DES, DHODH, DIPK1C, DIRAS1, DLK1, DNAJB1, DNAJB5, DNASE1L3, DPEP2, DPP10, DPP6, DUSP16, DUSP2, DUSP9, EDDM3B, EFNA2, EFS, EGR1, EGR2, EME2, ERF, EVI5L, FABP12, FABP7, FBXL19, FCGR1A, FCRL6, FGF16, FHIT, FLG2, FMO1, FOS, FOSB, FOXA3, FOXB1, FOXO4, FOXS1, FST, FUCA2, GADD45G, GBGT1, GBX2, GCNT7, GDPD2, GFAP, GFRA3, GIMAP6, GLI1, GPR26, GPSM1, GREM1, GRIK3, GRIP1, GRP, GSTA1, HAO2, HBZ, HDGF, HEMK1, HERC6, HMGCS2, HOXD3, HRH2, HS3ST2, HSD17B1, HSPA6, HTR4, IDO1, IFI6, IFIT1, IHH, IL17RB, IL21, IL22RA1, IL38, IL6, ING1, INHBA, INHBB, JPH2, JUND, KCNC2, KCNC4, KCNE5, KCNIP1, KCNK16, KCNQ4, KCTD17, KIF7, KLK11, KLK13, KLK6, KMT5C, KRT222, KRT24, KRT71, KRT77, LARGE2, LGALS4, LGALS7B, LIN28A, LIPG, LIPN, LMOD1, LMOD3, LTB4R, LY6G5B, MAPK8IP1, MDFI, MESP2, MGARP, MGAT4C, MGLL, MOBP, MOS, MPPED1, MPZ, MRGPRF, MTSS2, MX1, MX2, MYCN, MYH15, MYL4, NECAB3, NEFM, NEGR1, NELFA, NELL1, NEUROD4, NGFR, NIPAL1, NOC4L, NOX1, NPM2, NPPC, NPTX2, NR1I2, NR4A1, NR4A3, NRBP2, NRK, NTS, OAS2, ONECUT1, OPN4, OSM, OTOP3, OTUD6A, OTX2, PALM, PAX5, PDE4B, PDE6H, PDZK1, PELP1, PEX5L, PGF, PHACTR3, PHGDH, PKNOX2, PLA2G4B, PLA2G5, PNMT, PODXL2, POFUT1, POPDC2, POU2F3, POU3F2, PPP1R15A, PPP1R1A, PPP1R1B, PPP1R26, PPP2R5B, PROP1, PRSS16, PRSS50, PTGIR, PTP4A3, PTPN3, PYY, RAB35, RAX, RBP2, RCOR2, RET, RHOF, RLN3, RNF112, RSAD2, RSPO4, RTP4, SAXO1, SCN10A, SEMA3B, SH2D1B, SH2D4A, SH3RF3, SHB, SIK1, SIX3, SKOR1, SLC26A3, SLC26A5, SLC26A9, SLC38A5, SLC4A3, SLC6A17, SLC6A20, SLC9A5, SLCO1A2, SNAPC4, SOCS3, SOST, SOX9, SPATA3, SPP2, SPRR1B, STON2, STX1B, STYK1, SULT1C2, SURF6, SV2A, SYK, SYNM, SYT15, SYT2, TCEAL7, TDP2, TECTB, TENM2, TEP1, TFAP2D, TFF2, TGM6, TLE2, TLL2, TLX1, TMEM106A, TMPRSS4, TNFRSF17, TNNI3, TNP1, TNP2, TPPP, TRIB2, TRIM40, TSHB, TSPAN17, TTYH1, TUB, U2AF2, UCN2, UHRF1, VGF, WNT5B, YBX2, ZBED2, ZDHHC7, ZIC5, ZNF217, ZNF33B, ZNF366, ZNF385D, ZNF467
Column: srep39398-s8.xls-DownGene2GO-QuerySymbol; srep39398-s8.xls-DownGO2Gene-Symbol
Caption: Supplementary Table S8

Genes (473): A4GALT, AADAT, ABCC4, ABCD1, ABHD1, ACAP3, ACMSD, ACSBG1, ACTA2, ADAM22, ADAMTS4, ADAMTSL2, ADCYAP1R1, ADGRB2, ADGRB3, AKAP5, AKR1C3, AKR1C4, ALDOB, ALOX12, ALPK2, AMH, ANGPT2, APOA2, APOBEC2, APOL3, APOL5, ARHGEF19, ARID3C, ASB4, ASGR1, ASIC3, ASPNAT, ASS1, AWAT1, B3GAT1, B4GALNT2, BAAT, BARHL1, BDNF, BHLHE22, BPIFB6, BRD3, BST1, BST2, CA5A, CABP2, CACNA1G, CACNB2, CALCA, CALY, CAPN6, CASP14, CBX8, CCL17, CCL3L3, CCND1, CCR7, CD1B, CD28, CD84, CDC42BPG, CDC45, CDH20, CDH9, CDK18, CERS3, CETN1, CFLAR, CHAC1, CHIA, CHRNA2, CHRNA3, CHST2, CIRSR, CITED4, CLCF1, CLEC19A, CLEC1B, CLEC6A, CNN1, COL13A1, COL27A1, COL9A3, COLEC11, COLQ, COX6B2, CP, CRH, CRNN, CRYAA, CSNK1A1, CSRNP1, CST6, CTCFL, CTNND2, CTSG, CWF19L1, CXCL9, CYCS, CYP17A1, CYP1A1, CYP3A4, CYP4A11, D2HGDH, DAO, DAXX, DBN1, DCAKD, DES, DHODH, DIPK1C, DIRAS1, DNAJB1, DNAJB5, DNASE1L3, DPEP2, DPP10, DPP6, DUSP16, DUSP2, DUSP9, EDDM3B, EEF1B2, EFNA2, EFS, EGR1, EGR2, EME2, EN1, ERF, ERG28, EVI5L, FABP12, FABP5, FABP7, FBXL19, FCGR1A, FCRL6, FFAR3, FGF16, FGG, FHIT, FLG2, FMO1, FOS, FOSB, FOXA3, FOXB1, FOXO4, FOXS1, FST, FUCA2, FUOM, GADD45G, GBGT1, GBP4, GBP6, GBX2, GCNT7, GDPD2, GFAP, GFRA3, GIMAP6, GLI1, GPR26, GPR75, GPSM1, GREM1, GRIK3, GRIP1, GRP, GSTA1, GSTM1, GSX2, H2AJ, H2BW1, HAO2, HBE1, HBZ, HDGF, HEMK1, HERC6, HMGCS2, HMGN1, HOXD3, HRNR, HS3ST2, HSD17B1, HSPA1A, HSPA6, HTR2C, HTR3C, HTR4, IDO1, IFI6, IFIT1, IFNA14, IFNB1, IFNW1, IHH, IL17RB, IL21, IL22RA1, IL38, IL6, ING1, INHBA, INHBB, ISG15, IVL, JPH2, JUN, JUND, KCNC2, KCNC4, KCNE5, KCNIP1, KCNK16, KCNQ4, KCTD17, KIF7, KIR2DL4, KIR3DL1, KLK11, KLK13, KLK6, KMT5C, KRT222, KRT24, KRT28, KRT71, KRT77, LARGE2, LCN15, LDLR, LGALS4, LGALS7B, LGALS9B, LIN28A, LIPG, LIPN, LMOD1, LMOD3, LTB4R, LY6G5B, M1AP, MAGEA8, MAPK8IP1, MARK2, MBL2, MDFI, MESP2, MGARP, MGAT4C, MGLL, MOBP, MOS, MPPED1, MPZ, MRGPRF, MTHFS, MTSS2, MX1, MX2, MYCN, MYH15, MYH2, MYL4, NAP1L1, NECAB3, NEFM, NEGR1, NELFA, NELFCD, NELL1, NEUROD4, NGFR, NIPAL1, NOC4L, NOS1, NOX1, NPM1, NPM2, NPPC, NPTX2, NR1I2, NR4A1, NR4A3, NRBP2, NRK, NTS, NUCLEOLIN, OAS3, ONECUT1, OPN4, OR10G9, OR10H4, OR14A16, OR1B1, OR1J4, OR2A5, OR2B3, OR2T12, OR2T29, OR2V2, OR4E2, OR51D1, OR51F2, OR51G2, OR51M1, OR52H1, OR52R1, OR5AP2, OR5AR1, OR5V1, OR6C76, OR6N2, OR7A10, OR7A17, OR7E24, OR8D4, OR8H2, OR8H3, ORM1, OSM, OSTN, OTOP3, OTUD6A, OTX2, PAEP, PALM, PAX5, PCDH11X, PDE4B, PDE6H, PDZK1, PELP1, PEX5L, PGA3, PGA4, PGA5, PGF, PHACTR3, PHGDH, PIP, PITX1, PKNOX2, PLA2G4B, PLA2G5, PNMT, PODXL2, POFUT1, POPDC2, POU2F3, POU3F2, PPP1R15A, PPP1R1A, PPP1R1B, PPP1R26, PPP2R5B, PROP1, PRSS16, PRSS50, PTGIR, PTP4A3, PTPN3, PYY, RAB35, RAX, RBP2, RCOR2, RET, RHOF, RLIM, RLN3, RNF112, RNPS1, RPL31, RPUSD1, RSAD2, RSPO4, RTP4, RUFY1, SAXO1, SCN10A, SEMA3B, SFTPD, SH2D1B, SH2D4A, SH3RF3, SHB, SIK1, SIX3, SKOR1, SLC17A3, SLC22A6, SLC26A3, SLC26A5, SLC26A9, SLC38A5, SLC4A3, SLC6A17, SLC6A20, SLC7A3, SLC7A5, SLC9A5, SLCO1A2, SNAPC4, SOCS3, SOST, SOX9, SPATA3, SPP2, SPRR1B, SSU72, STON2, STX1B, STYK1, SULT1C2, SURF6, SV2A, SYK, SYNM, SYT15, SYT2, TCEAL7, TDP2, TECTB, TENM2, TEP1, TFAP2D, TFF2, TFPI, TGM6, TLE2, TLL2, TLX1, TMEM106A, TMPRSS4, TMSB4X, TNFRSF17, TNNI3, TNP1, TNP2, TPPP, TRIB2, TRIM40, TSHB, TSPAN17, TTYH1, TUB, U2AF2, UBD, UBE2QL1, UBTFL1, UCN2, UHRF1, VGF, WFIKKN2, WNT5B, YBX2, ZBED2, ZBTB47, ZDHHC7, ZIC5, ZMYND19, ZNF217, ZNF30, ZNF33B, ZNF366, ZNF385D, ZNF467
Column: srep39398-s8.xls-DownGene2GO-SubjectSymbol
Caption: Supplementary Table S8

Genes (180): ABCA9, ACSL6, ADAM28, ADAMTS14, ADAMTS9, ADAT2, ADGB, ADGRE1, AK7, AMY2B, AOAH, APOBEC4, ARL16, ASPA, BBOX1, BMX, C5AR1, CA1, CALCB, CAPS, CAPS2, CAPSL, CCL28, CD37, CD84, CDA, CDH6, CDS1, CER1, CFAP52, CLEC4E, CLEC7A, CLTRN, COMMD6, CP, CPT1B, CREG1, CTSS, CYBB, DGKB, DNAAF19, DNAH12, DNAH5, DNAH6, DNAJB13, DRC8, ENKUR, ENO4, F5, FABP4, FGB, FGF23, FLACC1, FTH1, GCG, GIP, GJB1, GK, GMFG, GPNMB, GPR21, GPX2, GRN, HINT1, HK3, HOXA10, IFNAR2, IGSF6, IL18R1, IL33R, ITGAM, KRIT1, LAT2, LIPT2, LPAR4, LRRC23, MAPK15, MBNL3, MEPE, MGST1, MMP13, MMP9, MPZL2, MSR1, MT1A, MT3, MUC6, MYB, MYBPC2, MYL10, NCMAP, NEK10, NEK11, NFYB, NME9, NPPA, NUDT8, PCDH20, PKHD1L1, PLA2G10, PLA2R1, PLEKHB1, POMC, POPDC3, PPIL6, PPP1R36, PRLH, PRRG4, PSPH, PTPRN, RAB39B, RAB3C, RHCG, RHOV, RNASE12, ROPN1L, ROS1, RPL39, RPS3A, RPS6KC1, RSPH4A, RTP1, S100A1, S100A12, S100A2, S100A8, S100B, S100G, S100Z, SAA1, SCN4B, SELPLG, SERPINB1, SGPL1, SIRT4, SLC11A1, SLC13A5, SLC16A12, SLC17A5, SLC19A2, SLC30A1, SLC36A1, SLC39A8, SLC3A1, SLCO5A1, SPAG16, SPATA18, SPDEF, SPP1, SST, STC2, STK33, SYK, TAC3, TBXAS1, TESC, TFEC, TFF3, TLR8, TMEM116, TMEM126B, TMEM128, TMSB15B, TNFAIP6, TNFRSF18, TOX, TREM2, TSNAX, UPK1B, VCPKMT, VNN1, VNN2, WDR49, WFDC2, WNT2, ZBBX, ZC2HC1B, ZNF529, ZNF684, ZNF770
Column: srep39398-s8.xls-UpGene2GO-QueryID; srep39398-s8.xls-UpGene2GO-QuerySymbol; srep39398-s8.xls-UpGO2Gene-QueryID; srep39398-s8.xls-UpGO2Gene-Symbol
Caption: Supplementary Table S8

Paper: PMC5159859 (part 2 of 4)
